Paper: PMC6597177
Source: Rummagene, which extracts columns of genes from supplementary tables. Genes are given as human symbols even where the study used another organism, and not in the table's order.

Column: v1.xml-Table_1-Biomarkers_for_CSCs
Genes (5): ALDH1A1 CD44 ICAM1 ABCG2 THY1
